Source: Rummagene, which extracts columns of genes from supplementary tables. Genes are given as human symbols even where the study used another organism, and not in the table's order.

Genes (15): ITGA5, SNX4, SH3GL1, TIMM13, GPR107, HR, BCL10, SSX2IP, HSPA8, FBXO34, CPSF2, LIPT1, YTHDF2, OSBPL11, BMP1
Column: main.nxml-Table_2-Gene

Genes (28): SCO1, DLAT, MAP2K2, MT2A, DLST, LIAS, MTF1, LOXL2, DBT, ULK1, CCL8, MT1A, LIPT2, DBH, MT-CO1, COX17, UBE2D3, LIPT1, SCO2, UBE2D1, ATP7A, SLC31A1, NFE2L2, MT-CO2, GLS, FDX1, PDHB, CD274
Column: mmc1.docx-3-Cuproptosis

Genes (262): GTF3C4, HSPA8, RBMXL1, ZNF592, ZZEF1, PPA2, PTPRA, RNF20, BLTP1, ARCN1, CREB3L2, USP47, SPCS2, PHAX, WDR82, PDCD6IP, HBP1, SETD1B, CDC42BPB, MT-ND4L, MT-CO1, WDR44, SMIM15, CTSC, COX6A1, ZNF791, NFKB1, DHX15, ATP6V1A, ITGA5, SETD5, TIMM13, GTF2H3, CTDNEP1, CIMAP1B, YIPF5, MON2, RP2, MAPK1, PRKAR2A, SRSF10, UBR7, GLOD4, UBQLN2, YTHDC1, CDS1, BAZ2A, ANKRD52, ZPR1, TMEM127, GCC2, MAGT1, WDR47, BTAF1, SYNCRIP, ETF1, GMCL1, ELAC2, ACTR2, KHDRBS1, RHBDD1, DAZAP2, DCAF5, ANKFY1, PSMD5, TMEM128, KLHL27, RBM43, SCARB1, FCF1, ZFAND3, ZW10, GNAI3, AHCYL1, FPGT, IMPACT, FYTTD1, USP38, API5, TFAM, BOD1L1, YLPM1, HIF1AN, FAM168B, SMARCA5, NAA15, RPA1, USP48, VIPAS39, NCOA2, EXD2, SEC23IP, MT1X, SLC30A6, GIGYF2, SDAD1, MT-ATP8, TMEM123, PARG, TRIM44, FBXO8, C2orf69, CPSF2, NCLN, METAP1, ICMT, GPR107, AASDHPPT, KPNA6, TUG1, COPS4, FBRSL1, TGFBRAP1, CWC22, EXOC1, HERPUD2, UCHL5, HNRNPH2, RNF111, ADNP2, DOHH, MBTPS2, PSMD6, SMAD4, SPCS1, SLMAP, UBXN6, PHF3, NR2C2, NRBF2, MPND, PDIK1L, FBXO11, STT3A, SHQ1, SUSD6, WDR3, IPO8, MT1E, MT-ATP6, NCOR2, STXBP3, WDR18, MOB1A, OSBP, SNX4, CDC23, CLASP2, BCL10, UBE2G1, PURB, CBLL1, YTHDF2, ZFYVE1, OSBPL11, C11orf96, LRRC40, MTM1, PAFAH1B2, SNW1, EI24, BLTP3A, CEP57, ATRN, TGOLN2, TRRAP, DHX33, NEK9, SRRM1, USO1, SH3GL1, MTF1, KIAA1143, SLC25A36, NUMB, PRP4K, YME1L1, ROCK1, PPP1R12A, PRRC2B, UBE3C, TMEM167B, CCDC93, CCDC6, LRRFIP1, MT-ND3, INIP, FBXO34, TXLNA, HS2ST1, DLG1, TSR1, TAF9B, LZIC, AREL1, ERLIN1, DDX3X, AKIRIN1, ZBTB38, RYBP, ATRX, TMOD3, SPTY2D1, NAA30, EFCAB14, SP3, EYA3, C5orf15, KIF3B, C3orf38, RSBN1, TMEM33, LARP7, SF3A3, PHACTR4, FUBP1, RDX, STAP2, MT1A, UBN1, VPS4B, KIDINS220, ZMPSTE24, RBM25, CSNK1A1, PPP1R8, RBBP4, TGFB1I1, KCTD20, SCRN3, EIF3A, PRDM2, MIOS, KPNA4, IRF1, EIF5, PPP2R5E, SSX2IP, THRAP3, CDKN2AIP, ARHGAP21, LMTK2, XPO1, NCKAP1, IL15RA, MT-ND6, BMP1, RSBN1L, TARDBP, SDS, LIMA1, WAC, SIRT6, MSL2, PAPOLA, CDC34, YIPF6, UBE3A, CUL2, DCUN1D4, CWF19L2, PHF23
Column: mmc1.docx-3-Cuproptosis_related_genes

Paper: PMC12861226
